Paper: PMC3331593
Gene lists read by software from the paper's tables and supplementary files (Rummagene). Names were converted to human gene symbols, whatever the organism studied; row order is not kept.

Column: v1.xml-Table_1-ProteinComplex
Genes (19): B9D2 CC2D2A CEP41 INPP5E IQCB1 KIF7 MKS1 NPHP1 NPHP3 NPHP4 OFD1 SDCCAG8 TCTN1 TCTN2 TCTN3 TMEM216 TMEM237 TMEM67 XPNPEP3

Column: v1.xml-Table_1-GeneName
Genes (10): B9D1 IQCB1 NEK8 NPHP1 NPHP3 NPHP4 RPGRIP1L SDCCAG8 TMEM67 TTC21B

Column: v1.xml-Table_1-Alternate_name_bysyndrome
Genes (10): B9D2 CC2D2A CEP290 GLIS2 INVS MKS1 NPHP3 RPGRIP1L TCTN2 TMEM67

Column: v1.xml-Table_1-Localizationa
Genes (15): AHI1 ARL13B B9D1 CC2D2A CEP290 CEP41 INPP5E KIF7 NPHP1 OFD1 RPGRIP1L TCTN1 TMEM237 TMEM67 TTC21B
